Paper: PMC12593843
Source: Rummagene, which extracts columns of genes from supplementary tables. Genes are given as human symbols even where the study used another organism, and not in the table's order.

Column: 12864_2025_12168_MOESM1_ESM.docx-2-Gene
Genes (20): AMMECR1L, ANTXR1, CIMAP2, CNTNAP5, DSCAML1, EFNA5, GALNTL6, IQCH, MGLL, NECAP2, SAP130, SHISA5, SPATA21, SPEF2, TRERF1, TREX1, VPS13D, WDFY2, WDR33, ZP2
